Paper: PMC10203345
Source: Rummagene, which extracts columns of genes from supplementary tables. Genes are given as human symbols even where the study used another organism, and not in the table's order.

Column: 41467_2023_38456_MOESM5_ESM.xlsx-NALM6-Supplementary_Data_2_Differential_expressed_genes_in_NALM6_dex_vs_veh
Caption: h of dexamethasone or vehicle revealed 914 genes differentially expressed in NALM6 cells (Fig. **2**)  Supplementary Data 2
Genes (891): ABCG2, ABI3, ACVR2B, ACYP1, ADAM8, ADAMTS10, ADAMTS17, ADAMTS7, ADAP1, ADGRB2, ADPRHL1, AEBP1, AFAP1L2, AFF2, AHDC1, AHNAK, AHNAK2, AIFM2, AJUBA, AKAP5, AKNA, AKR1B1, ALDOC, ALPK3, AMOT, ANK2, ANKRD2, ANKRD30BL, ANKRD9, ANLN, AP1B1, APBB1IP, APMAP, APOBEC3H, APOD, ARHGAP24, ARHGAP8, ARHGEF17, ARHGEF18, ARHGEF3, ARHGEF4, ARK2C, ARL4C, ARRDC3, ARRDC4, ARSD, AS3MT, ASAP2, ASF1B, ASPG, ASPM, ASS1, ATAD2, ATAD5, ATF3, ATF5, ATF7-NPFF, ATP13A2, ATP2A3, ATP4A, ATP6V1G2, ATP9A, ATRNL1, AURKB, BAG6, BAIAP2, BBC3, BCL2L11, BCL6, BCR, BEST3, BHLHE40, BIN1, BLK, BLM, BMF, BNIP3, BRCA1, BRIP1, BTBD3, BTG1, BTG3, BTN1A1, BTNL9, C15orf62, C18orf54, C1R, C1orf21, C1orf226, C1orf74, C21orf58, C22orf15, C5, C5orf34, CA2, CACNA1G, CALD1, CALHM2, CALR, CAMK2D, CAPN11, CAPN5, CARD11, CARHSP1, CARS2, CASTOR1, CBX2, CBX7, CCDC15, CCDC34, CCDC69, CCDC74A, CCDC74B, CCDC88B, CCDC92, CCM2L, CCNE1, CCNE2, CCNG2, CCNQ, CCS, CD101, CD200, CD22, CD244, CD274, CD4, CD52, CD53, CD68, CD69, CD72, CD74, CD79A, CD83, CD96, CDC25A, CDC25C, CDC42EP2, CDC42EP3, CDC42EP4, CDC45, CDC6, CDCA4, CDCA5, CDCA7L, CDH13, CDH24, CDK1, CDK5R1, CDKN1A, CDKN1C, CDT1, CELF6, CELSR3, CENPE, CENPH, CENPI, CENPK, CENPQ, CENPU, CEP128, CEP152, CEP44, CEP78, CERS4, CFAP157, CFAP70, CFAP96, CGAS, CHAC1, CHAF1A, CHAF1B, CHEK1, CHI3L2, CHKA, CHRNE, CHST7, CIITA, CIP2A, CIT, CKAP2L, CLCF1, CLEC11A, CLEC12A, CLEC12B, CLEC16A, CLEC18A, CLEC20A, CLEC2D, CLSPN, CMPK2, CMTM3, CMTM4, CNTN2, COL1A1, COL5A1, COMMD3-BMI1, CORO2B, CORO6, COTL1, CPAMD8, CPAP, CPQ, CRACR2B, CRELD2, CRTC1, CSGALNACT1, CST2, CST3, CTNS, CTSB, CTSV, CYRIA, CYTH3, DAPL1, DCST1, DDB2, DDIT3, DDX11, DECR2, DEPDC1, DERL3, DGCR6L, DHFR, DIAPH3, DISP2, DISP3, DLG3, DMPK, DNA2, DNAH17, DOCK10, DOK4, DONSON, DPEP1, DPP3, DPP9, DPYD, DRP2, DSN1, DTL, DUSP10, DYRK3, E2F1, E2F2, E2F7, E2F8, EBI3, EDEM1, EFEMP2, EGR1, ELFN2, ELK3, ELOA, ELOVL2, EME1, ENO2, EPOR, EPS15L1, ERCC6L, ESPL1, ETNK2, EVA1B, EXO1, EZR, F2R, F2RL3, FAM111A, FAM111B, FAM153A, FAM162A, FAM171A1, FAM53B, FAM81A, FANCA, FANCB, FANCD2, FANCG, FANCI, FBXO48, FBXO5, FBXO6, FEM1C, FEN1, FGD2, FGD5, FIGNL1, FKBP5, FLRT1, FLT3, FLT4, FMO5, FOS, FOSB, FZD7, GADD45G, GARIN1A, GAS2L1, GAS2L3, GATA3, GBE1, GBGT1, GBP1, GCNT1, GFUS, GHRHR, GINS2, GIPR, GLIS3, GLUL, GMNN, GOLGA6B, GOLGA8S, GP5, GPR161, GPR18, GPR19, GPT2, GPX1, GRAP, GRAPL, GRID2IP, GSAP, GSDME, GSN, GSTM1, GSTM4, GTF2IRD1, GYG1, H1-4, H2AC12, H2AC21, H2AC7, H2BC10, H2BC14, H2BC3, H2BC5, H2BC7, H2BC8, H3C14, H3C8, H4C2, HAPLN3, HASPIN, HBEGF, HCST, HEBP1, HECW1, HELLS, HERC5, HEYL, HHIPL1, HILPDA, HJURP, HLA-DPB1, HLTF, HMX2, HNRNPA1L3, HRH2, HRH3, HRK, HROB, HS6ST1, HSD17B4, HSH2D, HSPA5, HSPA8, HSPB7, HSPG2, ID3, ID4, IDUA, IER2, IGFBP2, IGFN1, IGSF10, IL1B, IL1R1, IL21R, IMPA2, IMPG2, INSIG2, IQCC, IQGAP2, IQGAP3, IQSEC1, IRF6, IRGM, ISG20, ISM2, ITGA11, ITGA2B, ITGA6, ITGB2, ITGB3BP, ITIH3, ITM2C, JPH2, JUN, JUNB, KANK2, KCNG2, KCNJ2, KCNK3, KCNN1, KCNN3, KCTD17, KDR, KIF14, KIF15, KIF18A, KIF18B, KIF21B, KIF23, KIF24, KIF26A, KIF2C, KIT, KLC2, KLF10, KLF2, KLF6, KLHDC7A, KLHL30, KNL1, KNTC1, LAMB1, LARGE1, LAT2, LCN12, LCN8, LDB3, LDLRAD4, LDLRAP1, LEF1, LFNG, LGALS9, LGR6, LHFPL2, LIG1, LILRA1, LILRA2, LILRB2, LIMD1, LIMS2, LINGO3, LITAF, LOC102724428, LOXL4, LPIN1, LRRC15, LRRC41, LRRC43, LRWD1, LSM11, LSP1, LSS, LY9, LYPD3, LYSMD1, MADCAM1, MAEA, MAN2B2, MAP1LC3B, MAP3K13, MAPK11, MARCHF2, MASTL, MATCAP2, MCAM, MCM10, MCM2, MCM3, MCM4, MCM5, MCM7, MCM8, MDFI, MDM2, MED9, MEGF6, MELK, MEX3B, MFAP4, MFSD12, MGLL, MIDN, MKI67, MLC1, MME, MMP15, MMP23B, MMS22L, MND1, MNMIP1, MNS1, MPV17L, MRC2, MSH2, MSH5, MSH6, MSI2, MSMO1, MTBP, MUC19, MXD3, MXD4, MXRA7, MYBL1, MYL4, MYLK4, MYO10, MYO18B, MYO1C, MYO1D, MYO1E, MYO7B, MYOCOS, MYOZ3, NAB1, NCAPG, NCAPG2, NCAPH, NCK2, NDC80, NEB, NECTIN1, NEDD4L, NEDD9, NEIL1, NEIL3, NEMP1, NET1, NEXN, NFATC4, NHSL3, NIBAN2, NINJ2, NKAIN4, NLRP3, NOS2, NPHP4, NPR1, NPY, NR4A1, NREP, NRXN3, NUDT15, NUF2, NUSAP1, NUTM2A, NUTM2D, NUTM2E, NXPH3, NXPH4, OAS3, OLAH, OPN3, OR52K1, OR7A5, OR7C1, ORC1, P2RX5, P2RY14, P4HA1, P4HA2, PALM, PARP1, PARP15, PATZ1, PBK, PBX2, PCDH12, PCDH18, PCDHGB2, PCLAF, PCLO, PCNA, PDE2A, PDE3B, PDE4C, PDIK1L, PDK1, PDLIM2, PDP2, PEAK3, PER1, PERCC1, PFKFB2, PFKFB4, PGC, PHACTR1, PHF13, PHF8, PHGDH, PHLDB2, PI4K2B, PIDD1, PIK3AP1, PIK3IP1, PIK3R5, PIM1, PIMREG, PIP5K1C, PKMYT1, PLAC8, PLAGL1, PLAUR, PLCH2, PLEC, PLEKHF1, PLEKHH3, PLEKHJ1, PLEKHM1, PLK4, PLXNA1, POFUT4, POLD3, POLE2, POLQ, PPFIA4, PPM1H, PPP1R16B, PPP1R1B, PPP2R2C, PRAG1, PRC1, PRCD, PRDM1, PRDM11, PRDM6, PRELID2, PRIM1, PRKAR1B, PRKAR2B, PRPF8, PRPS2, PRR11, PRRT2, PRX, PSIP1, PSMC3IP, PSRC1, PSTPIP1, PTH1R, PTP4A3, PTPRCAP, PTPRK, PTPRN2, PTTG1, PVRIG, PWWP2B, PYGB, QRICH2, RAB17, RAD51, RAD51AP1, RAD54B, RAD54L, RADIL, RAPGEF3, RARA, RASAL3, RASGEF1B, RASGRP1, RASL10A, RASL11B, RASSF4, RCAN1, RCCD1, RCOR2, RFC3, RFC4, RFC5, RGMB, RGS3, RHEBL1, RHEX, RIBC2, RMI2, RNF166, RNF182, RNF217, RPS19BP1, RPS6KA2, RPS6KA5, RRAD, RRM1, RRM2, RTKN2, RTN4R, RTTN, RUBCNL, RUMY2, RUMY3, RUMY4, S1PR2, SAP30, SASS6, SBF1, SCFD2, SCML4, SCN4A, SDF2L1, SEC14L1, SELENOW, SEMA3G, SEMA6A, SEPTIN3, SEPTIN5, SERHL2, SERINC2, SF3B4, SGO1, SH3BGRL3, SH3BP2, SH3TC1, SHANK1, SHB, SHCBP1, SIDT1, SIDT2, SKI, SKP2, SLC12A7, SLC20A1, SLC25A40, SLC26A9, SLC27A3, SLC27A4, SLC29A4, SLC2A4, SLC2A6, SLC48A1, SLC75A1, SLC7A11, SLC8A1, SLCO5A1, SLF1, SMAD7, SMAD9, SMAP2, SMC4, SMCO4, SMIM3, SMO, SMOX, SMPD1, SNAI3, SOCS1, SOCS2, SORT1, SPAG4, SPAG5, SPC24, SPHK1, SPIB, SPICE1, SPOCK2, SRD5A1, SREBF1, SRGAP2C, ST8SIA4, STAB1, STAG3, STIM1, STK32B, SUSD3, SV2A, SYCP2L, SYNPO, TACC2, TAGAP, TAMALIN, TANC1, TARS3, TBC1D10A, TBC1D14, TBCD, TBKBP1, TBXA2R, TCEA3, TCN2, TDRD9, TEDC2, TENT5B, TENT5C, TERT, TET1, TEX29, TFAP2E, TFEB, TG, THRA, TICRR, TIMELESS, TK1, TLCD3B, TLE1, TM7SF2, TMC6, TMCC2, TMEFF1, TMEM100, TMEM106C, TMEM107, TMEM132A, TMEM150A, TMEM217, TMEM50B, TMEM97, TMT1A, TNF, TNFAIP3, TNFRSF13B, TNFRSF13C, TNFRSF4, TNFSF9, TNNI2, TNS1, TOP2B, TP53I3, TP53INP1, TPI1, TRIM38, TRIM62, TRIM71, TRIM9, TRMT9B, TSC22D3, TSKU, TSPAN7, TSPOAP1, TSPYL2, TTC16, TTK, TXNIP, TYMS, UBE2T, UGT3A2, USP49, USP51, VANGL2, VASP, VEGFA, VNN1, VNN2, VPS26B, WDHD1, WDR76, WDR90, WFS1, WNT9A, WT1, XRCC2, XXYLT1, YBX3, YPEL1, ZBTB16, ZBTB40, ZBTB47, ZC3H12D, ZC3H6, ZC3HAV1L, ZCCHC7, ZFP36L1, ZFP36L2, ZFYVE28, ZGRF1, ZIK1, ZNF185, ZNF250, ZNF273, ZNF276, ZNF292, ZNF354B, ZNF367, ZNF488, ZNF519, ZNF585A, ZNF608, ZNF680, ZNF704, ZNF724, ZNF726, ZNF730, ZNF813, ZNF850, ZNF93, ZWINT

Column: 41467_2023_38456_MOESM5_ESM.xlsx-NALM6-Unnamed_1
Caption: h of dexamethasone or vehicle revealed 914 genes differentially expressed in NALM6 cells (Fig. **2**)  Supplementary Data 2
Genes (889): ABCG2, ABI3, ACVR2B, ACYP1, ADAM8, ADAMTS10, ADAMTS17, ADAMTS7, ADAP1, ADGRB2, ADPRHL1, AEBP1, AFAP1L2, AFF2, AHDC1, AHNAK, AHNAK2, AIFM2, AJUBA, AKAP5, AKNA, AKR1B1, ALDOC, ALPK3, AMOT, ANK2, ANKRD2, ANKRD30BL, ANKRD9, ANLN, AP1B1, APBB1IP, APMAP, APOBEC3H, APOD, ARHGAP24, ARHGAP8, ARHGEF17, ARHGEF18, ARHGEF3, ARHGEF4, ARK2C, ARL4C, ARRDC3, ARRDC4, ARSD, AS3MT, ASAP2, ASF1B, ASPG, ASPM, ASS1, ATAD2, ATAD5, ATF3, ATF5, ATP13A2, ATP2A3, ATP4A, ATP6V1G2, ATP9A, ATRNL1, AURKB, BAG6, BAIAP2, BBC3, BCL2L11, BCL6, BCR, BEST3, BHLHE40, BIN1, BLK, BLM, BMF, BNIP3, BRCA1, BRIP1, BTBD3, BTG1, BTG3, BTN1A1, BTNL9, C15orf62, C18orf54, C1R, C1orf21, C1orf226, C1orf74, C21orf58, C22orf15, C5, C5orf34, CA2, CACNA1G, CALD1, CALHM2, CALR, CAMK2D, CAPN11, CAPN5, CARD11, CARHSP1, CARS2, CASTOR1, CBX2, CBX7, CCDC15, CCDC34, CCDC69, CCDC74A, CCDC74B, CCDC88B, CCDC92, CCM2L, CCNE1, CCNE2, CCNG2, CCNQ, CCS, CD101, CD200, CD22, CD244, CD274, CD4, CD52, CD53, CD68, CD69, CD72, CD74, CD79A, CD83, CD96, CDC25A, CDC25C, CDC26, CDC42EP2, CDC42EP3, CDC42EP4, CDC45, CDC6, CDCA4, CDCA5, CDCA7L, CDH13, CDH24, CDK1, CDK5R1, CDKN1A, CDKN1C, CDT1, CELF6, CELSR3, CENPE, CENPH, CENPI, CENPK, CENPQ, CENPU, CEP128, CEP152, CEP44, CEP78, CERS4, CFAP157, CFAP70, CFAP96, CGAS, CHAC1, CHAF1A, CHAF1B, CHEK1, CHI3L2, CHKA, CHRNE, CHST7, CIITA, CIP2A, CIT, CKAP2L, CLCF1, CLEC11A, CLEC12A, CLEC12B, CLEC16A, CLEC18A, CLEC20A, CLEC2D, CLSPN, CMPK2, CMTM3, CMTM4, CNTN2, COL1A1, COL5A1, COMMD3-BMI1, CORO2B, CORO6, COTL1, CPAMD8, CPAP, CPQ, CRACR2B, CRELD2, CRTC1, CSGALNACT1, CST2, CST3, CTNS, CTSB, CTSV, CYRIA, CYTH3, DAPL1, DCST1, DDB2, DDIT3, DDX11, DECR2, DEPDC1, DERL3, DGCR6L, DHFR, DIAPH3, DISP2, DISP3, DLG3, DMPK, DNA2, DNAH17, DOCK10, DOK4, DONSON, DPEP1, DPP3, DPP9, DPYD, DRP2, DSN1, DTL, DUSP10, DYRK3, E2F1, E2F2, E2F7, E2F8, EBI3, EDEM1, EFEMP2, EGR1, ELFN2, ELK3, ELOA, ELOVL2, EME1, ENO2, EPOR, EPS15L1, ERCC6L, ESPL1, ETNK2, EVA1B, EXO1, EZR, F2R, F2RL3, FAM111A, FAM111B, FAM153A, FAM162A, FAM171A1, FAM53B, FAM81A, FANCA, FANCB, FANCD2, FANCG, FANCI, FBXO48, FBXO5, FBXO6, FEM1C, FEN1, FGD2, FGD5, FIGNL1, FKBP5, FLT3, FLT4, FMO5, FOS, FOSB, FZD7, GADD45G, GARIN1A, GAS2L1, GAS2L3, GATA3, GBE1, GBGT1, GBP1, GCNT1, GFUS, GHRHR, GINS2, GIPR, GLIS3, GLUL, GMNN, GOLGA6B, GOLGA8S, GP5, GPR161, GPR18, GPR19, GPT2, GPX1, GRAP, GRAPL, GRID2IP, GSAP, GSDME, GSN, GSTM1, GSTM4, GTF2IRD1, GYG1, H1-4, H2AC12, H2AC21, H2AC7, H2BC10, H2BC14, H2BC3, H2BC5, H2BC7, H2BC8, H3C14, H3C8, H4C2, HAPLN3, HASPIN, HBEGF, HCST, HEBP1, HECW1, HELLS, HERC5, HEYL, HHIPL1, HILPDA, HJURP, HLA-DPB1, HLTF, HMX2, HNRNPA1L3, HRH2, HRH3, HRK, HROB, HS6ST1, HSD17B4, HSH2D, HSPA5, HSPA8, HSPB7, HSPG2, ID3, ID4, IDUA, IER2, IGFBP2, IGFN1, IGSF10, IL1B, IL1R1, IL21R, IMPA2, IMPG2, INSIG2, IQCC, IQGAP2, IQGAP3, IQSEC1, IRF6, IRGM, ISG20, ISM2, ITGA11, ITGA2B, ITGA6, ITGB2, ITGB3BP, ITIH3, ITM2C, JPH2, JUN, JUNB, KANK2, KCNG2, KCNJ2, KCNK3, KCNN1, KCNN3, KCTD17, KDR, KIF14, KIF15, KIF18A, KIF18B, KIF21B, KIF23, KIF24, KIF26A, KIF2C, KIT, KLC2, KLF10, KLF2, KLF6, KLHDC7A, KLHL30, KNL1, KNTC1, LAMB1, LARGE1, LAT2, LCN12, LCN8, LDB3, LDLRAD4, LDLRAP1, LEF1, LFNG, LGALS9, LGR6, LHFPL2, LIG1, LILRA1, LILRA2, LILRB2, LIMD1, LIMS2, LINGO3, LITAF, LOXL4, LPIN1, LRRC15, LRRC41, LRRC43, LRWD1, LSM11, LSP1, LSS, LY9, LYPD3, LYSMD1, MADCAM1, MAEA, MAN2B2, MAP1LC3B, MAP3K13, MAPK11, MARCHF2, MASTL, MATCAP2, MCAM, MCM10, MCM2, MCM3, MCM4, MCM5, MCM7, MCM8, MDFI, MDM2, MED9, MEGF6, MELK, MEX3B, MFAP4, MFSD12, MGLL, MIDN, MKI67, MLC1, MME, MMP15, MMP23B, MMS22L, MND1, MNMIP1, MNS1, MPV17L, MRC2, MSH2, MSH5, MSH6, MSI2, MSMO1, MTBP, MUC19, MXD3, MXD4, MXRA7, MYBL1, MYL4, MYLK4, MYO10, MYO18B, MYO1C, MYO1D, MYO1E, MYO7B, MYOCOS, MYOZ3, NAB1, NCAPG, NCAPG2, NCAPH, NCK2, NDC80, NEB, NECTIN1, NEDD4L, NEDD9, NEIL1, NEIL3, NEMP1, NET1, NEXN, NFATC4, NHSL3, NIBAN2, NINJ2, NKAIN4, NLRP3, NOS2, NPHP4, NPR1, NPY, NR4A1, NREP, NRXN3, NUDT15, NUF2, NUSAP1, NUTM2A, NUTM2D, NUTM2E, NXPH3, NXPH4, OAS3, OLAH, OPN3, OR52K1, OR7A5, OR7C1, ORC1, P2RX5, P2RY14, P4HA1, P4HA2, PALM, PARP1, PARP15, PATZ1, PBK, PBX2, PCDH12, PCDH18, PCDHGB2, PCLAF, PCLO, PCNA, PDE2A, PDE3B, PDE4C, PDIK1L, PDK1, PDLIM2, PDP2, PEAK3, PER1, PERCC1, PFKFB2, PFKFB4, PGC, PHACTR1, PHF13, PHF8, PHGDH, PHLDB2, PI4K2B, PIDD1, PIK3AP1, PIK3IP1, PIK3R5, PIM1, PIMREG, PIP5K1C, PKMYT1, PLAC8, PLAGL1, PLAUR, PLCH2, PLEC, PLEKHF1, PLEKHH3, PLEKHJ1, PLEKHM1, PLK4, PLXNA1, POFUT4, POLD3, POLE2, POLQ, PPFIA4, PPM1H, PPP1R16B, PPP1R1B, PPP2R2C, PRAG1, PRC1, PRCD, PRDM1, PRDM11, PRDM6, PRELID2, PRIM1, PRKAR1B, PRKAR2B, PRPF8, PRPS2, PRR11, PRRT2, PRX, PSIP1, PSMC3IP, PSRC1, PSTPIP1, PTH1R, PTP4A3, PTPRCAP, PTPRK, PTPRN2, PTTG1, PVRIG, PWWP2B, PYGB, QRICH2, RAB17, RAD51, RAD51AP1, RAD54B, RAD54L, RADIL, RAPGEF3, RARA, RASAL3, RASGEF1B, RASGRP1, RASL10A, RASL11B, RASSF4, RCAN1, RCCD1, RCOR2, RFC3, RFC4, RFC5, RGMB, RGS3, RHEBL1, RHEX, RIBC2, RMI2, RNF166, RNF182, RNF217, RPS19BP1, RPS6KA2, RPS6KA5, RRAD, RRM1, RRM2, RTKN2, RTN4R, RTTN, RUBCNL, RUMY2, RUMY3, RUMY4, S1PR2, SAP30, SASS6, SBF1, SCFD2, SCML4, SCN4A, SDF2L1, SEC14L1, SELENOW, SEMA3G, SEMA6A, SEPTIN3, SEPTIN5, SERHL2, SERINC2, SF3B4, SGO1, SH3BGRL3, SH3BP2, SH3TC1, SHANK1, SHB, SHCBP1, SIDT1, SIDT2, SKI, SKP2, SLC12A7, SLC20A1, SLC25A40, SLC26A9, SLC27A3, SLC27A4, SLC29A4, SLC2A4, SLC2A6, SLC48A1, SLC75A1, SLC7A11, SLC8A1, SLCO5A1, SLF1, SMAD7, SMAD9, SMAP2, SMC4, SMCO4, SMIM3, SMO, SMOX, SMPD1, SNAI3, SOCS1, SOCS2, SORT1, SPAG4, SPAG5, SPC24, SPHK1, SPIB, SPICE1, SPOCK2, SRD5A1, SREBF1, SRGAP2C, ST8SIA4, STAB1, STAG3, STIM1, STK32B, SUSD3, SV2A, SYCP2L, SYNPO, TACC2, TAGAP, TAMALIN, TANC1, TARS3, TBC1D10A, TBC1D14, TBCD, TBKBP1, TBXA2R, TCEA3, TCN2, TDRD9, TEDC2, TENT5B, TENT5C, TERT, TET1, TEX29, TFAP2E, TFEB, TG, THRA, TICRR, TIMELESS, TK1, TLCD3B, TLE1, TM7SF2, TMC6, TMCC2, TMEFF1, TMEM100, TMEM106C, TMEM107, TMEM132A, TMEM150A, TMEM217, TMEM50B, TMEM97, TMT1A, TNF, TNFAIP3, TNFRSF13B, TNFRSF13C, TNFRSF4, TNFSF9, TNNI2, TNS1, TOP2B, TP53I3, TP53INP1, TPI1, TRIM38, TRIM62, TRIM71, TRIM9, TRMT9B, TSC22D3, TSKU, TSPAN7, TSPOAP1, TSPYL2, TTC16, TTK, TXNIP, TYMS, UBE2T, UGT3A2, USP49, USP51, VANGL2, VASP, VEGFA, VNN1, VNN2, VPS26B, WDHD1, WDR76, WDR90, WFS1, WNT9A, WT1, XRCC2, XXYLT1, YBX3, YPEL1, ZBTB16, ZBTB40, ZBTB47, ZC3H12D, ZC3H6, ZC3HAV1L, ZCCHC7, ZFP36L1, ZFP36L2, ZFYVE28, ZGRF1, ZIK1, ZNF185, ZNF250, ZNF273, ZNF276, ZNF292, ZNF354B, ZNF367, ZNF488, ZNF519, ZNF585A, ZNF608, ZNF680, ZNF704, ZNF724, ZNF726, ZNF730, ZNF813, ZNF850, ZNF93, ZWINT
